Paper: PMC5974349
Gene lists read by software from the paper's tables and supplementary files (Rummagene). Names were converted to human gene symbols, whatever the organism studied; row order is not kept.

Column: 41598_2018_26425_MOESM1_ESM.docx-2-ShT-N_by_WGS
Caption: All multi-locus sequence typing (MLST) showed identical sequences between ShT-P and ShT-N. The **1**  Supplemental Information
Genes (5): ASAH1, CTSG, GC, GUCY2C, TG
